Paper: PMC7748121
Gene lists read by software from the paper's tables and supplementary files (Rummagene). Names were converted to human gene symbols, whatever the organism studied; row order is not kept.

Column: v1.xml-Table_2-Closest_overlapping_genes
Genes (10): ARID4A, CADM2, DPP6, KLB, PDE4B, SLC39A8, SLC3A1, SLC4A8, SORL1, SPI1
